Source: Rummagene, which extracts columns of genes from supplementary tables. Genes are given as human symbols even where the study used another organism, and not in the table's order.

Genes (22): MIF CSF1 CSF3 IL7 IL18 IL13 IL6 IL17A CCL7 HGF TNFSF10 IL10 IL4 CCL27 IL5 CXCL9 IL9 CCL5 CCL2 IL2 VEGFA KITLG
Column: ZEPT_A_2494480_SM6366.xlsx-Table_S2-Unnamed_2; ZEPT_A_2494480_SM6366.xlsx-Table_S3-Unnamed_1; ZEPT_A_2494480_SM6366.xlsx-Table_S4-Unnamed_6; ZEPT_A_2494480_SM6366.xlsx-Table_S5-Unnamed_1; ZEPT_A_2494480_SM6366.xlsx-Table_S8-Unnamed_1

Genes (400): UBR5 H1-10 FOXP1 DAPK3 ZDHHC12 TBCA ELK3 BTF3 PGM2L1 LMAN2 CCDC137 CLASP2 SFMBT1 IER2 SLC7A6OS STRN MTARC1 PIP5K1A DDX42 GLTP PANK3 BTBD7 AKAP13 MGAT5 PRR14L CERS6 NUFIP2 NDUFA11 PPP1R21 XPR1 MYCBP2 LRIG2 MBNL1 SYNRG TRDMT1 TRRAP IL2RA MYCL PKN1 PSMD3 KLHDC3 STOML2 SLC30A6 USF2 ZMAT3 PLCE1 NFIA ERH LATS1 NF1 PHIP ADARB1 TAOK1 MRPL23 SEC22C UBQLN2 RPL36A-HNRNPH2 H1-5 FBN2 PDS5B TMEM131L IKZF1 ZGPAT TOLLIP LONP2 RPS6KA4 NDUFA13 TMEM250 VRK1 EPB41L5 MRPS22 PDAP1 TRAPPC2L CBFA2T2 YEATS2 RPS6KB2 DNAJC8 CCDC93 NFYA CUBN METRNL SEC11A ELP1 ATP2B4 NBPF15 H3C7 ATP6V1E1 H4C9 SRSF9 NHLRC2 PIKFYVE TSSC4 TARDBP BCL2L2-PABPN1 DCAF1 TMEM258 APC2 DMTF1 LNPEP H3C3 GIGYF2 POLR2G RFX7 USP34 BRMS1 SLC38A2 TRAPPC3 CNOT1 RC3H2 MID2 ANK3 ASXL2 H2AC19 WDR13 CNOT6 RSBN1 FAM50A ZC3H11A FRYL CRYBG1 TOB1 MASP2 EYS MAP2K6 NAGLU MACIR UQCRB CASK BBX MED23 MYO9A CIRBP H2AC8 SCML4 COQ5 RABL6 CD163 BCOR RRP1 MCPH1 PSMB10 ASPH EFCAB14 ABHD17A USP24 DDX28 B2M ZC2HC1A ZNF397 TULP4 EIF3I B3GALT4 ADNP STAMBPL1 ORMDL3 THADA TOR4A ARID5B STT3A NCOR1 UBXN7 C5orf58 ELMO1 KLHDC8B MVD H3C2 RPS6KA3 REV3L CHD7 POGZ PGAP1 MED1 DDX49 IL6ST TTBK2 RNF175 CHD8 SET TMED8 NUDT16L1 CENPB H2AC18 GPM6B SETD6 MAZ NCOA3 UBN2 TLR10 DGKH GSTP1 MCRS1 TIAL1 ARIH1 TPST1 RBM27 RPL36AL GRIP1 MFNG GTF2B CLOCK ISY1 HUWE1 ATP5MF-PTCD1 MACF1 AIF1 ZNF23 CEBPB ABL2 MYL6 IRAK3 IL1R2 HELZ RALGPS2 RBM3 FARSA AHCYL2 PRKDC PITPNB KLHL6 TOMM40 EPHA4 MEF2A PTBP2 TRIM13 TRAF7 EPG5 ARFGAP2 BLTP1 ATP5ME FKBP5 CSNK1G2 HEATR5B H2AX INO80D RAPGEF6 EXOC6B PABPN1 NDUFA1 HIPK1 VWA8 SLX1A AGFG1 ESRRA PKD2L2 GPKOW DOP1A ZNF622 L3MBTL3 GRB10 TLR2 INTS6 ZNF800 CES2 PALM2AKAP2 FBXL4 TRIR PFKFB2 ABI2 SPTLC2 HBZ APEH HIVEP2 IKZF3 HDGFL2 ZBTB20 ZNF658 NINJ2 ZNF524 AURKAIP1 DMXL1 AFF4 KAT6A ARID2 ERLIN1 FCHSD2 MRPL51 IPCEF1 AKAP11 LOC102724023 ARHGAP24 ZFC3H1 DOCK10 PBRM1 RBM26 PLEKHO1 NEDD8-MDP1 SLC16A7 KIAA0825 MAT2A UBE4A YOD1 MRTO4 RASA2 USP9Y DEDD2 DROSHA PRRC2C RAPH1 LYPLAL1 MICOS13 H2BC17 NUDT13 ARRDC2 MAP3K9 PSMB1 CCDC28A LFNG MGA CEP350 RAB30 H2BC11 OASL MXD4 KANK1 PUM1 TTC17 FOXN2 H1-4 RELB GMFG PDK3 H2BC10 STS ALG13 MARCHF6 RAB3GAP2 NUP188 PPP1CA RNF126 EIF2S2 COTL1 CELF1 RPRD2 LHX4 ZNF428 HLA-F OLFM4 BIRC6 CCDC85B DOK2 SMG1 DOCK9 LRRC8C VPS13D USP37 TESC H2AC16 OGT RBM4B IL1R1 ZNF318 NDUFV1 PCNX1 INTS6L PRDM10 UTP6 SLX1B PXK LIX1L SDF4 MBNL3 CEP68 CNBP ZNF585A ATAD3A LIN52 NKTR ADAP1 CYFIP2 CEP97 SLF2 OTUD4 NSD1 H4C16 TMSB10 PAG1 BORCS6 TINF2 ARMH3 DSN1 S1PR5 RALGAPB DBI MIEN1 TNFRSF8 ARPC3 MAP4 UBE2E1 SHOC1 CHST2 NFAT5 CDC42EP3 RFX3 ESR1 KMT2A SEC24A FNDC3A SPTAN1 BBC3 ZNF394
Column: ZEPT_A_2494480_SM6366.xlsx-Table_S10-Table_S10_Differentially_expressed_genes_between_Post-traumatic_stress_disorder_PTSD_and_non-PTSD_in_the_GSE97356_dataset

Paper: PMC12051613
